Paper: PMC5437682
Source: Rummagene, which extracts columns of genes from supplementary tables. Genes are given as human symbols even where the study used another organism, and not in the table's order.

Column: 12885_2017_3345_MOESM2_ESM.docx-0-tcga-hcc
Caption: NHEJ activity in HCC cells is associated with chemotherapeutic drug sensitivity (Figs. 1 and **2**)  Alteration of NHEJ pathway genes in HCC by RNA-seq. (DOCX 56 kb)
Genes (8): DCLRE1C, LIG4, NHEJ1, PRKDC, TP53BP1, XRCC4, XRCC5, XRCC6
